Paper: PMC11809828
Source: Rummagene, which extracts columns of genes from supplementary tables. Genes are given as human symbols even where the study used another organism, and not in the table's order.

Column: RomJOphthalmol-68-379.nxml-Table_3-GRADE
Genes (5): KRAS LZTR1 PTPN11 RAF1 SOS1
